Paper: PMC11602618 (part 2 of 2)
Gene lists read by software from the paper's tables and supplementary files (Rummagene). Names were converted to human gene symbols, whatever the organism studied; row order is not kept.

Column: mmc5.xlsx-T4_growth_screen_day6-Unnamed_7
Genes (1149): ABCB11, ABL1, ABTB1, ACBD5, AHSA1, AHSP, AIP, AKT1, AKTIP, ALG12, AMBRA1, AMFR, AMN1, ANAPC1, ANAPC10, ANAPC11, ANAPC13, ANAPC15, ANAPC16, ANAPC2, ANAPC4, ANAPC5, ANAPC7, ANKIB1, ANKRD39, ANXA7, APCS, APPBP2, AREL1, ARFIP2, ARIH1, ARIH2, ARK2C, ARK2N, ARL13B, ARL8B, ARMC8, ARRB1, ARRB2, ARRDC1, ARRDC4, ARRDC5, ARSB, ASB1, ASB10, ASB11, ASB13, ASB14, ASB15, ASB16, ASB17, ASB18, ASB3, ASB4, ASB5, ASB6, ASB7, ASB8, ASB9, ATF6, ATG10, ATG101, ATG12, ATG13, ATG14, ATG16L1, ATG16L2, ATG2A, ATG2B, ATG3, ATG4A, ATG4B, ATG4C, ATG4D, ATG5, ATG7, ATG9A, ATG9B, ATM, ATP13A2, ATP2A2, ATXN7L3, AUP1, B2M, BABAM2, BAG1, BAG2, BAG3, BAG4, BARD1, BCL10, BCOR, BECN1, BIRC2, BIRC3, BIRC6, BIRC7, BLMH, BMI1, BNIP3, BRAP, BRCA1, BRCC3, BSPRY, BTBD1, BTRC, BUB1B, C10orf90, C19orf12, C9orf72, CACYBP, CALCOCO2, CALM1, CALR, CALR3, CAND1, CAND2, CANX, CBFB, CBL, CBLB, CBLC, CBLL1, CBX2, CBX4, CBX7, CBX8, CCDC22, CCDC47, CCNB1IP1, CCNF, CCT2, CCT3, CCT4, CCT5, CCT6A, CCT6B, CCT7, CCT8, CD74, CD84, CDC16, CDC20, CDC20B, CDC23, CDC26, CDC27, CDC34, CDC37, CDC37L1, CDC42, CDC73, CDCA3, CDKN2A, CFTR, CHCHD4, CHFR, CHMP2A, CHMP2B, CHMP3, CHMP4A, CHMP4B, CHMP4C, CHMP6, CHORDC1, CISD2, CISH, CKS1B, CKS2, CLEC16A, CLGN, CLN3, CLPX, CLTC, CLU, CLUL1, CNOT4, COMMD1, COP1, CRBN, CRTAP, CRYAB, CSNK2A1, CSNK2A2, CTNNB1, CTR9, CTSK, CUL1, CUL2, CUL3, CUL4A, CUL4B, CUL5, CUL7, CUL9, CWC27, DAP, DCAF1, DCAF10, DCAF11, DCAF12, DCAF13, DCAF15, DCAF17, DCAF4, DCAF5, DCAF6, DCAF7, DCAF8, DCST1, DCUN1D1, DCUN1D2, DCUN1D3, DCUN1D4, DCUN1D5, DDA1, DDB1, DDB2, DDRGK1, DEPDC5, DERL1, DERL2, DET1, DFFA, DMAC2, DNAJA1, DNAJA2, DNAJA4, DNAJB1, DNAJB11, DNAJB12, DNAJB13, DNAJB14, DNAJB2, DNAJB4, DNAJB5, DNAJB6, DNAJB9, DNAJC1, DNAJC10, DNAJC18, DNAJC19, DNAJC2, DNAJC21, DNAJC24, DNAJC25, DNAJC3, DNAJC4, DNAJC5, DNAJC7, DNLZ, DRAM1, DRAM2, DRD2, DRD3, DTL, DTX1, DTX2, DTX3, DTX3L, DTX4, DYNC1H1, DYNC1I1, DYNC1I2, DYNC1LI1, DYNC1LI2, DYNLL1, DYNLL2, DYRK2, DZIP3, E4F1, EDEM1, EI24, EIPR1, ELAPOR1, ELOB, ELOC, ENGASE, ENTPD5, EPAS1, EPG5, EPM2A, ERCC8, ERO1A, ERO1B, ERP27, ERP29, ERP44, F12, FAM8A1, FANCL, FBH1, FBXL12, FBXL13, FBXL14, FBXL15, FBXL16, FBXL17, FBXL18, FBXL19, FBXL2, FBXL20, FBXL22, FBXL3, FBXL4, FBXL5, FBXL6, FBXL7, FBXL8, FBXO10, FBXO11, FBXO15, FBXO17, FBXO2, FBXO21, FBXO22, FBXO24, FBXO25, FBXO27, FBXO28, FBXO3, FBXO30, FBXO31, FBXO32, FBXO33, FBXO38, FBXO39, FBXO4, FBXO40, FBXO41, FBXO43, FBXO44, FBXO45, FBXO48, FBXO5, FBXO6, FBXO7, FBXO8, FBXO9, FBXW10, FBXW11, FBXW12, FBXW2, FBXW4, FBXW5, FBXW7, FBXW8, FBXW9, FEM1B, FEM1C, FIS1, FKBP11, FKBP1A, FKBP1B, FKBP2, FKBP4, FKBP5, FKBP6, FKBP8, FKBP9, FNBP1L, FOXO1, FUNDC1, FUNDC2, FZR1, G2E3, GABARAP, GABARAPL1, GABARAPL2, GAK, GAN, GANAB, GID4, GID8, GNAI1, GNAI2, GNAI3, GNAO1, GNAT1, GNAT2, GNAT3, GNAZ, GNB1, GNB2, GNB3, GNB4, GNB5, GNG2, GPR137, GPR137B, GPR37, GRAMD1A, GRPEL1, GRPEL2, HACE1, HAP1, HDAC10, HDAC6, HECTD1, HECTD2, HECTD3, HECTD4, HECW1, HECW2, HERC1, HERC2, HERC3, HERC4, HERC5, HERC6, HERPUD1, HGS, HIF1A, HIF3A, HLA-A, HLTF, HMGB1, HSP90AA1, HSP90AB1, HSP90B1, HSPA13, HSPA14, HSPA4L, HSPA5, HSPA8, HSPA9, HSPB1, HSPBP1, HSPD1, HSPE1, HSPH1, HUWE1, IFI16, IFT88, IKBKG, ILRUN, IRF8, ISG15, ITCH, ITGB4, JADE2, KBTBD8, KCMF1, KCTD10, KCTD13, KCTD17, KCTD2, KCTD5, KCTD6, KCTD9, KDM2B, KEAP1, KLHL10, KLHL12, KLHL13, KLHL15, KLHL17, KLHL18, KLHL2, KLHL20, KLHL21, KLHL22, KLHL24, KLHL3, KLHL36, KLHL40, KLHL41, KLHL42, KLHL7, KLHL8, LAMP2, LEO1, LGALS8, LIX1, LIX1L, LMAN1, LMAN2L, LMO7, LNPEP, LNX1, LONRF1, LRR1, LRRC41, LRRK2, LRSAM1, LTBP4, LTN1, LZTR1, MAD2L2, MAEA, MALT1, MAP1LC3A, MAP1LC3B, MAP1LC3C, MAP1S, MARCHF1, MARCHF10, MARCHF11, MARCHF2, MARCHF3, MARCHF4, MARCHF5, MARCHF6, MARCHF7, MARCHF8, MARCHF9, MARK2, MCOLN1, MDM2, MED1, MED10, MED11, MED12, MED21, MED24, MED27, MED30, MED31, MED6, MED8, MEFV, MESD, MEX3C, MFN1, MFN2, MFSD8, MGRN1, MIB1, MIB2, MID2, MKKS, MKLN1, MKRN1, MKRN2, MLEC, MOGS, MPDU1, MTERF3, MTMR14, MTMR3, MUL1, MVB12A, MYCBP2, MYLIP, NBR1, NCCRP1, NEDD4, NEDD4L, NEDD8, NEURL1, NEURL1B, NEURL2, NEURL3, NEURL4, NFE2L2, NFX1, NFYC, NGLY1, NHLRC3, NKTR, NOSIP, NPEPPS, NPPA, NPPB, NPPC, NRBF2, NSFL1C, NSMCE1, NUB1, NUDC, NUDCD2, NUDCD3, OBI1, OPTN, OS9, OTULIN, P3H1, P4HB, PAF1, PARK7, PCGF1, PCGF3, PCGF5, PCGF6, PCNA, PCNP, PCNT, PDCD6, PDCL, PDCL3, PDIA2, PDIA3, PDIA4, PDIA5, PDIA6, PDILT, PDRG1, PDZRN3, PEF1, PELI1, PELI2, PELI3, PEX10, PEX12, PEX13, PEX14, PEX19, PEX5, PFDN1, PFDN2, PFDN4, PFDN5, PGAM5, PHB2, PHC1, PHC2, PHC3, PHF23, PIK3C3, PIK3CB, PIK3R4, PINK1, PIP4K2A, PJA2, PJVK, PLAA, PLEKHM1, PLK1, PLRG1, PML, POFUT3, PPARGC1A, PPIA, PPIB, PPIC, PPID, PPIE, PPIF, PPIG, PPIH, PPIL1, PPIL2, PPIL3, PPIL6, PRDX4, PRKAA1, PRKAA2, PRKAB1, PRKAB2, PRKAG1, PRKAG2, PRKAG3, PRKCSH, PRKDC, PRKN, PRPF19, PSEN1, PSMA1, PSMA2, PSMA3, PSMA4, PSMA5, PSMA6, PSMA7, PSMA8, PSMB1, PSMB10, PSMB2, PSMB4, PSMB5, PSMB6, PSMB7, PSMC1, PSMC2, PSMC3, PSMC4, PSMC5, PSMC6, PSMD1, PSMD10, PSMD11, PSMD12, PSMD13, PSMD14, PSMD2, PSMD3, PSMD4, PSMD5, PSMD6, PSMD7, PSMD8, PSMD9, PSME1, PSME2, PSME3, PSME4, PSMF1, PTGES3, PTGES3L, PTPN22, QSOX1, QSOX2, RAB12, RAB19, RAB1A, RAB1B, RAB23, RAB24, RAB33B, RAB39A, RAB39B, RAB40B, RAB40C, RAB43, RAB7A, RAB8A, RACK1, RAD18, RAD23B, RANBP10, RANBP2, RANBP9, RB1CC1, RBBP6, RBCK1, RBX1, RC3H1, RC3H2, RCHY1, RETREG1, RETREG3, RFFL, RFPL1, RFPL2, RFPL3, RFWD3, RGS19, RGS7, RGS9, RHBDD2, RIC3, RLIM, RMC1, RMND5A, RMND5B, RNF10, RNF103, RNF11, RNF111, RNF112, RNF114, RNF115, RNF121, RNF122, RNF123, RNF125, RNF126, RNF128, RNF13, RNF130, RNF135, RNF138, RNF139, RNF14, RNF141, RNF144A, RNF144B, RNF145, RNF146, RNF149, RNF150, RNF151, RNF157, RNF166, RNF167, RNF168, RNF169, RNF170, RNF175, RNF180, RNF181, RNF185, RNF187, RNF19A, RNF19B, RNF2, RNF20, RNF213, RNF214, RNF215, RNF216, RNF217, RNF220, RNF24, RNF25, RNF31, RNF34, RNF38, RNF4, RNF40, RNF41, RNF43, RNF6, RNF7, RNF8, RNFT1, RNFT2, RP2, RPS27A, RSPRY1, RTF1, RUBCN, RUBCNL, RUFY4, RUSC1, RUVBL2, RYBP, S100A9, SACS, SAE1, SBF2, SDE2, SDF2, SDF2L1, SEC16A, SEC16B, SEL1L, SEL1L2, SELENOF, SELENOS, SEM1, SGTA, SH3GLB1, SH3RF1, SH3RF2, SH3RF3, SHARPIN, SHPRH, SIAH2, SIAH3, SIL1, SIRT1, SIRT2, SKIC8, SKP1, SKP2, SMCR8, SMURF1, SMURF2, SNAP29, SNAPIN, SNF8, SNX14, SOCS7, SPATA18, SPHK1, SPOP, SPOPL, SPSB1, SPSB2, SPSB3, SPSB4, SQSTM1, SRC, SRPX, ST13, STAM, STAM2, STBD1, STING1, STK11, STUB1, STX12, STX17, SUGT1, SUPT20H, SYNPO2, SYT11, SYVN1, TAF1, TBC1D14, TBC1D17, TBC1D25, TBC1D5, TBCA, TBCD, TBCE, TBCEL, TCIRG1, TCP1, TECPR1, TECPR2, TEX264, TFEB, TGFBRAP1, THOP1, TIGAR, TM9SF1, TMBIM6, TMEM129, TMEM150B, TMEM208, TMEM39A, TMEM41B, TMEM59, TNFAIP1, TNFAIP3, TNKS, TNKS2, TOLLIP, TOMM20, TOMM22, TOMM40, TOMM5, TOMM6, TOMM7, TOMM70, TOPORS, TOR1A, TOR1B, TOR2A, TP53, TP53INP1, TP53INP2, TPP2, TRAF1, TRAF2, TRAF3, TRAF3IP2, TRAF5, TRAF6, TRAF7, TRAIP, TRAP1, TRAPPC4, TRAPPC8, TRIM11, TRIM14, TRIM17, TRIM2, TRIM21, TRIM22, TRIM23, TRIM24, TRIM25, TRIM28, TRIM3, TRIM31, TRIM33, TRIM35, TRIM36, TRIM37, TRIM38, TRIM4, TRIM40, TRIM41, TRIM43, TRIM44, TRIM45, TRIM47, TRIM48, TRIM49, TRIM49B, TRIM49C, TRIM5, TRIM50, TRIM51, TRIM52, TRIM54, TRIM55, TRIM58, TRIM6, TRIM6-TRIM34, TRIM61, TRIM62, TRIM63, TRIM64, TRIM64B, TRIM64C, TRIM68, TRIM7, TRIM71, TRIM72, TRIM77, TRIM8, TRIM9, TRIML1, TRIML2, TRIP12, TRPC4AP, TSG101, TSPAN17, TTC1, TTC3, TULP4, UBA1, UBA5, UBA52, UBA6, UBA7, UBAC1, UBE2A, UBE2B, UBE2C, UBE2D1, UBE2D2, UBE2D3, UBE2D4, UBE2E1, UBE2E2, UBE2E3, UBE2G1, UBE2G2, UBE2H, UBE2J1, UBE2J2, UBE2K, UBE2L3, UBE2L6, UBE2M, UBE2N, UBE2O, UBE2Q1, UBE2Q2, UBE2QL1, UBE2R2, UBE2S, UBE2T, UBE2U, UBE2V1, UBE2V2, UBE2W, UBE2Z, UBE3A, UBE3B, UBE3C, UBE3D, UBE4A, UBE4B, UBOX5, UBQLN1, UBQLN4, UBR1, UBR2, UBR3, UBR4, UBR5, UBXN1, UBXN2A, UBXN2B, UBXN6, UBXN8, UCHL3, UFC1, UFL1, UFM1, UGGT1, UHRF1, UHRF2, ULK1, ULK2, ULK3, UNC45A, UNC45B, UNKL, USP10, USP13, USP22, USP30, USP33, USP47, USP5, USP7, USP9X, UVRAG, UVSSA, VAMP8, VAPA, VBP1, VCP, VCPIP1, VDAC1, VHL, VIM, VIPAS39, VMP1, VPS11, VPS13A, VPS16, VPS18, VPS25, VPS28, VPS33A, VPS33B, VPS36, VPS37A, VPS37B, VPS37C, VPS37D, VPS39, VPS41, VPS4A, VPS4B, VPS51, VTA1, VTI1A, VTI1B, WAC, WDFY3, WDFY4, WDR24, WDR26, WDR41, WDR45, WDR45B, WDR83OS, WDSUB1, WDTC1, WFS1, WIPI1, WIPI2, WSB1, WSB2, WWP1, WWP2, WWTR1, XBP1, XIAP, YOD1, YPEL5, ZBTB16, ZC3HC1, ZER1, ZFP91, ZFYVE1, ZKSCAN3, ZMYND10, ZNF598, ZNF738, ZNRF1, ZNRF2, ZNRF3, ZSWIM2, ZSWIM4, ZSWIM5, ZSWIM6, ZSWIM8, ZYG11A, ZYG11B

Column: mmc6.xlsx-T5_growth_screen_day12-Unnamed_7
Genes (1104): ABCB11, ABL1, ABTB1, ACBD5, AHSA1, AIP, AKT1, AKTIP, ALG12, AMBRA1, AMFR, AMN1, ANAPC1, ANAPC10, ANAPC13, ANAPC2, ANAPC4, ANAPC5, ANAPC7, ANKIB1, ANKRD39, ANXA7, APPBP2, AREL1, ARFIP2, ARIH1, ARIH2, ARK2C, ARK2N, ARL13B, ARL8B, ARMC8, ARRB1, ARRB2, ARRDC1, ARRDC4, ARRDC5, ARSB, ASB1, ASB10, ASB11, ASB13, ASB14, ASB15, ASB16, ASB17, ASB18, ASB3, ASB4, ASB5, ASB6, ASB8, ASB9, ATF6, ATG10, ATG12, ATG13, ATG14, ATG16L1, ATG16L2, ATG2A, ATG2B, ATG3, ATG4A, ATG4B, ATG4C, ATG4D, ATG5, ATG7, ATG9A, ATG9B, ATM, ATP13A2, ATP2A2, ATXN7L3, AUP1, BABAM2, BAG1, BAG2, BAG3, BAG4, BARD1, BCL10, BCOR, BECN1, BIRC2, BIRC3, BIRC6, BIRC7, BLMH, BMI1, BNIP3, BRAP, BRCA1, BRCC3, BSPRY, BTBD1, BTRC, BUB1B, C10orf90, C9orf72, CACYBP, CALCOCO2, CALM1, CALR, CALR3, CAND1, CAND2, CANX, CBFB, CBL, CBLB, CBLC, CBLL1, CBX2, CBX4, CBX7, CBX8, CCDC22, CCDC47, CCNB1IP1, CCNF, CCT2, CCT3, CCT4, CCT5, CCT6A, CCT6B, CCT7, CCT8, CD74, CD84, CDC16, CDC20, CDC20B, CDC23, CDC26, CDC27, CDC34, CDC37, CDC37L1, CDC42, CDC73, CDCA3, CDKN2A, CFTR, CHFR, CHMP2A, CHMP2B, CHMP3, CHMP4A, CHMP4B, CHMP4C, CHMP6, CHORDC1, CISD2, CISH, CKS1B, CKS2, CLEC16A, CLGN, CLN3, CLPX, CLTC, CLU, CLUL1, CNOT4, COMMD1, COP1, CRBN, CRTAP, CRYAB, CSNK2A1, CSNK2A2, CTNNB1, CTR9, CTSK, CUL1, CUL2, CUL3, CUL4A, CUL4B, CUL5, CUL7, CUL9, CWC27, DAP, DCAF1, DCAF10, DCAF11, DCAF12, DCAF13, DCAF15, DCAF17, DCAF4, DCAF5, DCAF6, DCAF7, DCAF8, DCST1, DCUN1D1, DCUN1D2, DCUN1D3, DCUN1D4, DCUN1D5, DDA1, DDB1, DDB2, DDRGK1, DEPDC5, DERL1, DERL2, DET1, DFFA, DMAC2, DNAJA1, DNAJA2, DNAJA4, DNAJB1, DNAJB11, DNAJB12, DNAJB13, DNAJB14, DNAJB2, DNAJB4, DNAJB5, DNAJB6, DNAJC1, DNAJC10, DNAJC18, DNAJC19, DNAJC2, DNAJC21, DNAJC24, DNAJC25, DNAJC3, DNAJC4, DNAJC5, DNAJC7, DNLZ, DRAM1, DRAM2, DRD2, DRD3, DTL, DTX1, DTX2, DTX3, DTX3L, DTX4, DYNC1H1, DYNC1I1, DYNC1I2, DYNC1LI1, DYNC1LI2, DYNLL1, DYNLL2, DYRK2, DZIP3, E4F1, EDEM1, EI24, EIPR1, ELAPOR1, ELOB, ENGASE, ENTPD5, EPAS1, EPG5, EPM2A, ERCC8, ERO1A, ERO1B, ERP27, ERP29, ERP44, F12, FAM8A1, FANCL, FBH1, FBXL12, FBXL13, FBXL14, FBXL15, FBXL16, FBXL17, FBXL18, FBXL19, FBXL2, FBXL20, FBXL22, FBXL3, FBXL4, FBXL5, FBXL6, FBXL8, FBXO10, FBXO11, FBXO15, FBXO17, FBXO2, FBXO21, FBXO22, FBXO24, FBXO25, FBXO27, FBXO28, FBXO3, FBXO30, FBXO31, FBXO32, FBXO33, FBXO38, FBXO4, FBXO40, FBXO41, FBXO43, FBXO44, FBXO45, FBXO5, FBXO6, FBXO7, FBXO8, FBXO9, FBXW10, FBXW11, FBXW12, FBXW2, FBXW4, FBXW5, FBXW7, FBXW8, FBXW9, FEM1B, FIS1, FKBP11, FKBP1A, FKBP1B, FKBP2, FKBP4, FKBP5, FKBP6, FKBP8, FKBP9, FNBP1L, FOXO1, FUNDC1, FUNDC2, FZR1, G2E3, GABARAP, GABARAPL1, GABARAPL2, GAK, GAN, GANAB, GID4, GID8, GNAI1, GNAI2, GNAI3, GNAO1, GNAT1, GNAT2, GNAT3, GNAZ, GNB1, GNB2, GNB3, GNB4, GNB5, GNG2, GPR137, GPR137B, GPR37, GRAMD1A, GRPEL1, GRPEL2, HACE1, HAP1, HDAC10, HDAC6, HECTD1, HECTD2, HECTD3, HECTD4, HECW1, HECW2, HERC1, HERC2, HERC3, HERC4, HERC5, HERC6, HERPUD1, HGS, HIF1A, HIF3A, HLTF, HMGB1, HSP90AA1, HSP90AB1, HSP90B1, HSPA13, HSPA14, HSPA4L, HSPA5, HSPA8, HSPA9, HSPB1, HSPBP1, HSPD1, HSPE1, HSPH1, HUWE1, IFI16, IFT88, ILRUN, IRF8, ISG15, ITCH, ITGB4, JADE2, KBTBD8, KCMF1, KCTD10, KCTD13, KCTD17, KCTD2, KCTD5, KCTD6, KCTD9, KDM2B, KEAP1, KLHL10, KLHL12, KLHL13, KLHL15, KLHL17, KLHL18, KLHL2, KLHL20, KLHL21, KLHL22, KLHL24, KLHL3, KLHL36, KLHL40, KLHL41, KLHL42, KLHL7, KLHL8, LAMP2, LEO1, LGALS8, LIX1, LIX1L, LMAN1, LMAN2L, LMO7, LNPEP, LNX1, LONRF1, LRR1, LRRC41, LRRK2, LRSAM1, LTBP4, LTN1, LZTR1, MAD2L2, MAEA, MALT1, MAP1LC3A, MAP1LC3B, MAP1LC3C, MAP1S, MARCHF1, MARCHF10, MARCHF11, MARCHF2, MARCHF3, MARCHF4, MARCHF5, MARCHF6, MARCHF7, MARCHF8, MARCHF9, MARK2, MCOLN1, MDM2, MED1, MED10, MED11, MED12, MED21, MED24, MED27, MED30, MED31, MED6, MED8, MEFV, MESD, MFN1, MFN2, MFSD8, MGRN1, MIB1, MIB2, MID2, MKKS, MKLN1, MKRN1, MKRN2, MLEC, MOGS, MPDU1, MTERF3, MTMR14, MTMR3, MUL1, MVB12A, MYCBP2, MYLIP, NBR1, NCCRP1, NEDD4, NEDD4L, NEDD8, NEURL1, NEURL4, NFE2L2, NFX1, NFYC, NGLY1, NHLRC3, NKTR, NOSIP, NPEPPS, NPPA, NPPB, NPPC, NRBF2, NSFL1C, NSMCE1, NUB1, NUDC, NUDCD2, NUDCD3, OBI1, OPTN, OS9, OTULIN, P3H1, P4HB, PAF1, PARK7, PCGF1, PCGF3, PCGF5, PCGF6, PCNA, PCNP, PCNT, PDCD6, PDCL, PDCL3, PDIA2, PDIA3, PDIA4, PDIA5, PDIA6, PDILT, PDRG1, PDZRN3, PEF1, PELI1, PELI2, PELI3, PEX10, PEX12, PEX13, PEX14, PEX19, PEX5, PFDN1, PFDN2, PFDN4, PFDN5, PGAM5, PHB2, PHC1, PHC2, PHC3, PHF23, PIK3C3, PIK3CB, PIK3R4, PINK1, PIP4K2A, PJA2, PJVK, PLAA, PLEKHM1, PLK1, PLRG1, PML, POFUT3, PPARGC1A, PPIA, PPIB, PPIC, PPID, PPIE, PPIF, PPIG, PPIH, PPIL1, PPIL2, PPIL3, PPIL6, PRDX4, PRKAA1, PRKAA2, PRKAB1, PRKAB2, PRKAG1, PRKAG2, PRKAG3, PRKCSH, PRKDC, PRKN, PRPF19, PSEN1, PSMA1, PSMA2, PSMA3, PSMA4, PSMA5, PSMA6, PSMA7, PSMA8, PSMB1, PSMB10, PSMB2, PSMB4, PSMB5, PSMB6, PSMB7, PSMC1, PSMC2, PSMC3, PSMC4, PSMC5, PSMC6, PSMD1, PSMD10, PSMD11, PSMD12, PSMD13, PSMD14, PSMD2, PSMD3, PSMD4, PSMD5, PSMD6, PSMD7, PSMD8, PSMD9, PSME1, PSME2, PSME3, PSME4, PSMF1, PTGES3, PTGES3L, PTPN22, QSOX1, QSOX2, RAB12, RAB19, RAB1A, RAB1B, RAB23, RAB24, RAB33B, RAB39A, RAB39B, RAB40B, RAB40C, RAB43, RAB7A, RAB8A, RACK1, RAD18, RAD23B, RANBP10, RANBP2, RANBP9, RB1CC1, RBBP6, RBCK1, RBX1, RC3H1, RC3H2, RCHY1, RETREG1, RETREG3, RFFL, RFPL2, RFWD3, RGS19, RGS7, RGS9, RHBDD2, RIC3, RMC1, RMND5A, RMND5B, RNF10, RNF103, RNF11, RNF111, RNF112, RNF114, RNF115, RNF121, RNF122, RNF123, RNF125, RNF126, RNF128, RNF13, RNF130, RNF135, RNF138, RNF14, RNF141, RNF144A, RNF144B, RNF145, RNF149, RNF150, RNF151, RNF157, RNF166, RNF167, RNF168, RNF169, RNF170, RNF175, RNF180, RNF181, RNF185, RNF187, RNF19A, RNF19B, RNF2, RNF20, RNF213, RNF214, RNF215, RNF216, RNF217, RNF220, RNF24, RNF25, RNF31, RNF34, RNF38, RNF4, RNF40, RNF41, RNF43, RNF8, RNFT1, RNFT2, RP2, RPS27A, RSPRY1, RTF1, RUBCN, RUBCNL, RUFY4, RUSC1, RUVBL2, RYBP, S100A9, SACS, SAE1, SBF2, SDE2, SDF2, SDF2L1, SEC16A, SEC16B, SEL1L, SEL1L2, SELENOF, SELENOS, SEM1, SGTA, SH3GLB1, SH3RF1, SH3RF2, SH3RF3, SHARPIN, SHPRH, SIAH2, SIAH3, SIL1, SIRT1, SIRT2, SKIC8, SKP1, SKP2, SMCR8, SMURF1, SMURF2, SNAP29, SNAPIN, SNF8, SNX14, SPATA18, SPHK1, SPOP, SPOPL, SPSB3, SQSTM1, SRC, SRPX, ST13, STAM, STAM2, STING1, STK11, STUB1, STX12, STX17, SUGT1, SUPT20H, SYNPO2, SYT11, SYVN1, TAF1, TBC1D14, TBC1D17, TBC1D25, TBC1D5, TBCA, TBCD, TBCE, TBCEL, TCIRG1, TCP1, TECPR1, TECPR2, TEX264, TFEB, TGFBRAP1, THOP1, TIGAR, TM9SF1, TMBIM6, TMEM129, TMEM150B, TMEM208, TMEM39A, TMEM41B, TMEM59, TNFAIP1, TNFAIP3, TNKS, TNKS2, TOLLIP, TOMM20, TOMM22, TOMM40, TOMM6, TOMM7, TOMM70, TOPORS, TOR1A, TOR1B, TOR2A, TP53, TP53INP1, TP53INP2, TPP2, TRAF1, TRAF2, TRAF3, TRAF3IP2, TRAF5, TRAF6, TRAF7, TRAIP, TRAP1, TRAPPC4, TRAPPC8, TRIM11, TRIM14, TRIM17, TRIM2, TRIM21, TRIM22, TRIM23, TRIM24, TRIM25, TRIM28, TRIM3, TRIM31, TRIM33, TRIM35, TRIM36, TRIM37, TRIM38, TRIM4, TRIM40, TRIM41, TRIM43, TRIM44, TRIM45, TRIM47, TRIM48, TRIM49B, TRIM49C, TRIM5, TRIM50, TRIM51, TRIM52, TRIM54, TRIM55, TRIM58, TRIM6-TRIM34, TRIM62, TRIM63, TRIM64B, TRIM68, TRIM7, TRIM71, TRIM72, TRIM77, TRIM8, TRIM9, TRIML1, TRIML2, TRIP12, TRPC4AP, TSG101, TSPAN17, TTC1, TTC3, TULP4, UBA1, UBA5, UBA6, UBA7, UBAC1, UBE2A, UBE2B, UBE2C, UBE2D1, UBE2D2, UBE2D3, UBE2D4, UBE2E1, UBE2E2, UBE2E3, UBE2G1, UBE2G2, UBE2H, UBE2J1, UBE2J2, UBE2K, UBE2L3, UBE2L6, UBE2M, UBE2N, UBE2O, UBE2Q1, UBE2Q2, UBE2QL1, UBE2R2, UBE2S, UBE2T, UBE2U, UBE2V1, UBE2V2, UBE2W, UBE2Z, UBE3A, UBE3B, UBE3C, UBE3D, UBE4A, UBE4B, UBOX5, UBQLN1, UBQLN4, UBR1, UBR2, UBR3, UBR4, UBR5, UBXN1, UBXN2A, UBXN2B, UBXN6, UBXN8, UCHL3, UFC1, UFL1, UFM1, UGGT1, UHRF1, UHRF2, ULK1, ULK2, ULK3, UNC45A, UNC45B, UNKL, USP10, USP13, USP22, USP30, USP33, USP47, USP5, USP7, USP9X, UVRAG, UVSSA, VAMP8, VAPA, VBP1, VCP, VDAC1, VIM, VIPAS39, VMP1, VPS11, VPS13A, VPS16, VPS18, VPS25, VPS28, VPS33A, VPS33B, VPS36, VPS37A, VPS37B, VPS37C, VPS37D, VPS39, VPS41, VPS4A, VPS4B, VPS51, VTA1, VTI1A, VTI1B, WAC, WDFY3, WDFY4, WDR24, WDR26, WDR41, WDR45, WDR45B, WDR83OS, WDSUB1, WDTC1, WFS1, WIPI1, WIPI2, WSB1, WSB2, WWP1, WWP2, WWTR1, XBP1, XIAP, ZBTB16, ZC3HC1, ZER1, ZFP91, ZFYVE1, ZKSCAN3, ZMYND10, ZNF598, ZNF738, ZNRF1, ZNRF2, ZNRF3, ZSWIM2, ZSWIM4, ZSWIM5, ZSWIM6, ZSWIM8, ZYG11A, ZYG11B

Column: mmc9.pdf-4-TRiC_complex
Genes (5): ATG13, CCT3, CCT6B, NBR1, SQSTM1
